Paper: PMC8726672
Gene lists read by software from the paper's tables and supplementary files (Rummagene). Names were converted to human gene symbols, whatever the organism studied; row order is not kept.

Column: KCIB_14_2017099.nxml--Unnamed_0
Caption: ciEVMarkrsTOP2ALAMA5CD151BMP1AD MarkersPIN1CTSBFHL2NAP1L1FLNBCilia MarkersNCAPD2KIF2CTMEM216DCTN1AHI1
Genes (14): NAP1L1 NCAPD2 TOP2A CTSB CD151 KIF2C FLNB LAMA5 DCTN1 PIN1 FHL2 AHI1 TMEM216 BMP1
